Paper: PMC8276429
Source: Rummagene, which extracts columns of genes from supplementary tables. Genes are given as human symbols even where the study used another organism, and not in the table's order.

Column: 40364_2021_289_MOESM6_ESM.xlsx-mirnet_mir_target-Target
Caption: the following relevant pathways: the JAK-STAT, MAPK, P53, Wnt and mTOR signaling pathway (Fig. **6**)  Additional file 6
Genes (1977): CLCC1, BCL2, ZNF451, CHD1L, TMEM127, TACC1, ENTPD4, SEMA6A, RERE, ZMAT4, PRIM1, RAD54L2, MACF1, KLHL7, DHCR24, RPLP1, RPSA2, PNPLA3, RAD23B, IVNS1ABP, SPEN, ASB6, N4BP2, DLD, NOD2, PPP1R12A, PPP2R3A, SLC38A7, IGFBP5, TAB2, TRPC5, TMEM51, AGA, FMO1, ADCY1, PARD3, RAB14, TM9SF4, FUCA1, ATPAF2, PKP1, ARHGAP29, FAM91A1, B3GALNT2, ACTC1, POLR3A, ZMYND8, SAMTOR, RNF157, MBD2, SUDS3, FAS, SACK1G, SERF2, ANKHD1, DDAH1, BRD7, HAUS6, YWHAQ, PLAAT3, ORMDL1, PLEKHB2, ECH1, APLP2, TMEM98, H4C15, DGCR6L, POLR3H, MBD1, ZC3H12C, EIF4G1, PPP1R14C, TRPS1, MTHFD2, ZNF268, SRF, MARCKSL1, PRXL2A, IKBKG, SCML2, ZNG1A, TRIP11, ZNF394, RAVER2, PIGO, TRAF4, NCOR1, FBN2, LYSMD3, CALM3, MIS18A, DDOST, PIGP, ELOVL5, PAWR, NECTIN2, DARS1, NANOG, CTC1, ACKR5, USP6NL, GABRB3, UBTF, MYO6, PHF13, UBAP2, ZNF496, CNNM2, DPY19L3, ARID2, CLN6, IGF1R, USP14, PDSS1, RABL3, ZNF573, MAN2B2, MLXIP, CEBPG, ZNF699, PMEPA1, GRID1, CHD1, UBE2D3, SKIL, VPS35, ZMPSTE24, COX19, ZNF708, CYBA, LMAN2, ATG10, FOXA1, CYTH3, PRRG4, CYLD, RABAC1, ZNF99, EDRF1, SRSF10, DIO1, FIGN, FRS2, MON1B, PBX3, FNIP1, TTC38, RPS27, ADD1, TOMM20, CCDC71L, SETD7, DVL3, RPL30, CRYBG1, ZNF275, GLUL, PHLPP1, TBPL1, KPNB1, PGM3, NCOA3, HOXA10, ZSCAN29, ZNF419, PDHB, SUB1, GJD3, ARK2C, MAPK8IP3, FBXO47, TNRC6C, PLSCR1, ISG20L2, NDRG1, HNRNPC, PPTC7, SRCIN1, CTBP2, TADA2B, PCMTD2, CXCR4, CD96, CPS1, PRKCSH, EARS2, ZNF436, NUDT21, NOL9, MYO5C, TAB3, TMEM101, TBL3, NRBP1, TMOD2, RPS15, ZSWIM6, HOXA1, CHD9, EML4, NDUFA3, DNAL1, H2BC17, IMP4, PAK3, ATP1A1, SLC35G2, GCSAM, RNF187, SPRING1, ABCB7, STX4, ANP32B, PLS3, LMTK2, LRRC27, CDS2, PLAA, EXOC2, TBC1D10B, CBX2, TBC1D16, API5, SPAG16, FCN2, ECHDC3, ANTXR2, MCRS1, CTRC, JOSD1, ZFP91, SLC27A1, IRF2, RILPL1, MIB1, THAP5, RNF34, AGO3, LETMD1, CBL, XPOT, EDC3, PHF12, SYNGR2, GORASP2, ARL3, NLGN4X, GAPDH, MAPKBP1, NQO2, TOMM5, HSP90AB1, FAM171B, KIF3A, N4BP2L2, SNTN, PREPL, ADPRHL1, TAB1, ALDOA, RABGAP1L, TFAP2A, PSMG1, KCNK5, RASSF8, KPNA6, NT5C3A, EPHB3, NEO1, USP42, PPP1CB, CCDC198, RABGAP1, DDX46, EFCAB11, KLHL21, RCBTB1, MTR, TESPA1, PPP2CB, FPR1, CAST, PRDX3, PRR12, ASCC1, TRAP1, TP53INP2, CDK4, ENTPD5, EIF2B2, AGTPBP1, HIPK3, MYB, SETD5, VASH1, THRB, TLCD2, RPL7L1, NDUFA2, H3C2, TNS3, CTNS, MLX, FAXC, ABHD2, MXI1, HES6, TCEAL1, ORC1, SERPINE1, OTX1, RPS12, HIP1, TONSL, HIF1AN, H2AC18, IL12RB2, TIMM50, KCTD12, SLC38A2, PARD6G, CTDSPL, DIS3L, LHFPL2, HIC2, PDCD10, RBBP4, RAB21, ALKBH6, EXOSC1, DDX42, MAP1B, MRPS27, TCF3, RAB13, DIS3, GSK3B, AK4, CTNNAL1, PLXNA4, LARP1, ATF7IP, ZNF282, FH, IFIT3, MYBL2, GORAB, GHSR, TUT1, TTLL12, TNIP3, BHMT2, TNS4, WDR82, ISY1, SAR1A, KLF10, DNAJB13, ANKFY1, MRPS33, RCN2, TJAP1, EIF3J, TUBB4A, PEBP1, EREG, ZBTB25, COBLL1, ZNF426, MLLT6, TPRG1L, APOH, TUBGCP2, GPR78, NXT2, SPPL3, STARD5, DRAXIN, FBXO31, MRRF, RETSAT, APEX2, SMPDL3B, LRCH3, WRN, NPTXR, CEP135, TRAPPC2L, P2RX7, DPYSL2, EMC3, WHAMM, SETD1A, SOBP, ZNF175, SLC25A37, FAM241A, VCF1, MED29, AKT1, TMEM134, WNT16, BTRC, ZNF623, PIGR, ORC5, COG5, PWWP2A, ANKRD52, KCTD5, DNAJB4, RALGAPB, ATP1B3, CANX, INTS7, ZNF7, RELA, RBPJ, RPS3A, PRKAB1, IRAK4, BRD4, IL20RB, PHTF2, XPNPEP3, ZNF462, CUL2, PLEKHM3, ZNF138, VAPB, MS4A3, PPP4R3A, VPS41, ZEB1, SLC7A14, NKX2-1, XIAP, ARID5B, EP400, ZDHHC20, ZWINT, PTX3, RPL36, ZNF507, YOD1, DRC5, EEF1A2, ZNF148, ZKSCAN8, RFX7, PACS1, A1CF, PLCD3, GRHL1, MSRB2, AR, PDLIM1, PPP2R1B, SRRM2, PDCD4, CAMK2N1, SEPHS1, S1PR3, PTP4A1, IFNAR2, C14orf119, RPL7A, PAIP2B, AGBL5, COPS7A, GPRIN3, SFT2D3, ICA1L, SPIRE1, PIGM, FAM81B, LIMS1, B4GALT1, MCM4, NFYA, GNB4, RAB32, ZNF70, ATP5F1E, SH3GL1, C1QTNF6, RASGRP3, IKZF3, MAK16, PSMD3, ZBTB46, SOX17, EPB41, EXO5, PPIA, C2orf72, DPP3, FOXK1, HHIP, RUSF1, PLS1, ARHGAP26, NFAT5, LIN28B, TP53, GPN1, RANGAP1, KDM3A, CALR, PYGO2, SRP68, RAC1, SLC35F6, SLC35G1, MYL2, RNF125, PSAT1, CARHSP1, DCTN4, RAB35, UBQLN4, OR7D2, CBX3, SHOC2, ATG5, MT-ND3, SOD2, KIAA1549, BAG4, RPL14, EIF5AL1, ARL10, CREG1, CAPZA2, TSPAN11, CALCOCO2, VCL, METTL2A, KMO, AUP1, GTF2I, ZNRF1, MEAK7, UBE3C, SANBR, ARHGEF2, CELF1, ZFP36L1, PNMA1, SYNCRIP, VKORC1, FOXC1, GMEB1, ABLIM1, EPHB2, NOTCH3, POLR2A, AP2B1, FYTTD1, IKBIP, CACYBP, CUL3, MTSS2, CTNNBL1, TMED9, LRPAP1, PICALM, CRIM1, LRRC8B, RPS26, TLR7, DNAAF10, G3BP1, MED28, ZFC3H1, MRO, FANCL, DNAJB9, TOR1AIP1, CLN8, LNPK, SYNM, ZNF682, OCIAD1, ADIPOR2, ZFP14, HEMK2, RTL8A, NXT1, HOOK3, RBL1, HSPA1B, RPLP0, P4HA1, ANKRD49, MEOX2, TMOD3, FRYL, PPIF, WNK1, HAGH, RANBP6, AMELX, MYORG, F9, EED, POP1, DTX3, P2RX3, COX6B1, SP4, ENC1, ZIC2, HSPA4L, PROSER2, WDR53, LITAF, MCM8, TPI1, SUGT1, SLC6A4, MYLIP, SENP2, CYTIP, CDKN2A, ASB3, DBF4, FFAR4, CACNG7, PHKG2, EIF2B3, R3HDM1, CBX1, CASP3, RHOBTB3, MRPS10, SLC16A1, PIK3C2A, P2RY11, JADE3, GID8, CAND1, MLN, MOCS2, CCT3, ANP32A, ZNF227, ATXN1, RAB3IP, PA2G4, ZNF318, PPM1A, RRAGD, MDH2, SLC43A2, HS3ST1, SLC2A1, TMEM43, PDIA6, ZNF675, TFDP1, ZFP37, TMEM236, SLC25A44, INSIG1, CAPNS1, TOE1, TIAM1, SLC33A1, TOMM22, IDS, SNAI1, CDCA4, GTF2H1, TDP1, ETV3, MCTS1, FAHD1, RNF220, ANKS4B, ACTN4, PSMD10, ABCF2, KCTD15, ATP5F1B, PLA2G4A, LY6G5B, PIP4P2, EIF3C, H2AX, AVL9, PTP4A2, UGT2B10, RAB9B, ST3GAL5, MMP9, LRIF1, RAD23A, ACTG1, DHRSX, C2CD2, MOCS1, KCTD16, DNMT1, HDHD3, ZNF486, ZNF280B, PVRIG, ROCK2, ARF3, ASB16, SOCS3, PLD3, SGO1, BIRC6, SMUG1, LCP1, KBTBD8, ZSCAN2, REL, SHC3, KCNK1, CNPPD1, NOX4, KDM5C, MMS22L, RAI1, SMAD4, CNKSR3, DCLRE1B, GNAS, CD44, MARCHF6, GPR75-ASB3, NCAPD3, KLK10, USP15, CCNI, GATAD2B, LYPLAL1, TBL1XR1, CYCS, ADNP2, ZNF264, DHTKD1, INTS3, FBXO28, MICA, MT-ND5, SLC5A8, MPIG6B, YWHAE, SCAF1, CRB2, MRPS18B, RNF10, CPD, PCYT1A, ENTPD1, PLPP3, XKR4, MKRN3, TEAD1, OLA1, QRFPR, GPT2, COL9A2, RFK, PKNOX1, MED12, COQ2, HNF1A, KCNJ6, ZNF551, SDHC, ZCRB1, FGD6, GTF2H3, SH3BP5, STAT1, RAN, XPO6, CAMK4, MET, GTF2H2, SALL1, MED26, PRMT5, CXCL11, ZNF878, RABIF, ZNF607, AMOTL2, SLC25A26, NDEL1, PIP4K2B, SLC5A6, LRRC8D, SORBS1, ATM, CHAC1, CAMK1D, ELAVL2, NOC4L, PANK3, SYAP1, RPL4, ASCC2, CASP7, STX16, IDH3G, BMP8B, ENTHD1, LIPG, XPR1, MMAB, HSPA4, TBC1D14, YPEL2, ATXN7L3B, ZNF665, BECN1, RBM41, SNX1, SYNJ2BP, SAE1, UBAP2L, MAZ, ZNRD2, JUN, CDC7, ZXDB, TUB, GNAI2, CFAP418, MT-ND1, NIT2, ZNF430, UHMK1, PIK3C2B, IL1A, XBP1, CKS2, ZNF786, EIF5A, ZNF90, GPN2, IBA57, RITA1, MAPK8, ZNF254, EIF1AD, ZNF200, TMT1A, PDGFRB, PCDH10, TPPP3, MARK2, MMP14, BLTP3A, MANEAL, PTPN11, CALU, SSTR1, WBP1L, CYP4F11, COTL1, WARS1, GNAI1, CCND2, EPM2AIP1, ITGB3BP, CFDP1, ABHD18, SIGLEC11, MAST3, SHLD1, SF3A3, FAM234A, DENND4B, DCAF12, MED23, RPUSD4, FKBP5, FHDC1, BCL11B, GGA1, ATP6V0E1, KITLG, FRAT2, RUNDC3B, CSNK1G1, NRP1, ASXL2, PTPN14, TMLHE, SEPTIN14, OTUD1, RPL26, YES1, TMCO6, AFF4, NAP1L1, ACP3, PLEKHG7, TMEM135, TCN2, GOLGA1, HABP4, STX12, PLEKHA2, SCN2B, TMPO, ISYNA1, ZNF585B, GTPBP2, ACOX1, SUZ12, F8A2, STK11, ZYG11A, GPR137B, RPL37A, DCTN2, STRN, MDK, LRRC15, SIX4, ARSB, GCLC, KCNK3, TMEM209, YPEL1, KREMEN1, MTRFR, DNAJC14, ZBTB39, COASY, KLF14, NOP2, USPL1, MT-CO2, ATP2A2, TTYH3, KDELR1, DUSP6, RASAL2, COQ7, VOPP1, PTCHD3, POLQ, PAICS, LSM12, METTL21A, ZNF257, RAB5IF, LAIR1, BMI1, LRATD2, USP51, CDH1, ZBED1, ARF1, PITRM1, DNAJC9, PTPRR, RNF115, NT5C, PSMD11, MTRF1L, ZMAT3, SLC4A7, CANT1, RPS6KA3, PIK3R2, PRR14L, ESRRG, ITM2B, MAP4K4, VEGFA, NPLOC4, PPP4C, PRKCA, TRDN, ZNF609, AQP1, SLITRK4, SESN1, SYNPO2L, LCOR, POLR2F, POFUT1, RIMOC1, DDI2, PCBP2, WSB1, FLT3, WAC, PXDN, HSPA8, GXYLT1, ZNF543, TSC1, KIF5B, CSE1L, SEC14L4, CISH, AIMP1, DCP2, MFAP3, KLHDC10, SUPV3L1, TNRC6A, SNRNP48, TUBA1B, AHI1, GJA1, DENND5A, NKD1, FSCN1, DYNLT3, F8A3, NETO2, BICRA, NPR1, YIPF6, C15orf40, SOCS1, IP6K2, ANO7, C18orf32, F2R, BCL9, PWP2, RGL2, CSNK1E, ATP6V1G3, CCDC30, C8orf33, BCL7B, PAK2, ASAH2, SMAD1, CREM, MAT2A, SOCS7, BPTF, ADO, CXorf38, EPHA4, RALGPS1, ATG12, ACSL6, IGF2BP3, PPIL1, ABCG2, MYO1F, ZNF626, CDC50A, CDC42SE1, SOCS5, FRMD3, PPIE, SWAP70, ACTBL2, ZNF347, ASB8, TMTC1, SNX2, NFASC, MAP10, EEIG1, BTBD7, KPNA2, GGA2, NOS1AP, JDP2, AIFM2, RESF1, USF2, VPS13D, GIGYF1, TANK, CEP72, MITF, GRWD1, SGTA, NPEPPS, PHLPP2, MRPS5, EEF2K, TP73, PPIL4, DR1, PALM2AKAP2, LHFPL3, RTF2, RPN2, RTN4, ZNF432, RPL27A, HOXA11, MFSD2A, TOB2, TCP1, GALNT10, TAF1C, OSMR, PITX1, UBOX5, POU2F3, TRIM65, TYMS, ZNF155, SATB2, FGFR3, SNRPD3, POGK, TSC22D2, FEM1B, SLC35F5, BIRC5, VPS53, CERS1, EMP2, TIAL1, DCTN5, AK2, ZBTB4, THAP6, HARS1, FAAP24, ATG2B, WDR97, MAX, RIF1, APEX1, BTBD1, FAM89A, TAL1, FOXN2, GOSR1, GDE1, SLC7A11, METTL23, CRK, PSMA2, MRPL9, PTGIS, SCO1, MT-ND4, RPRD2, FN3KRP, FAM13B, ANKRD65, SERINC3, CD3D, TRIM72, ISOC2, GART, LRIG3, CDCA3, APLN, IDH3B, OIP5, ABHD15, STARD7, CXADR, MAPK13, TOP3A, ARFGEF1, STX3, CPT1A, CENPM, SLC6A12, CS, EAF1, CREB1, SRPK1, FAM8A1, TSPYL2, KIF11, PTPN9, SF3B2, GGCX, METTL17, PPP1R7, NABP2, MFSD11, CRCP, SMC1A, ARIH2, SEC14L1, LONRF2, SEC61A2, F3, SMIM13, ZCCHC24, ATP13A3, RNF135, SHROOM3, IKZF2, BET1L, VPS45, CDC37L1, DEGS1, TUBB, DDHD1, RAB11A, TMED2, INO80D, STAU1, KLF17, PAGR1, NMT1, CD40, ITGB3, LRRD1, SEC13, DCUN1D1, BCAS4, LDHD, TRIM23, RRM2, PLEKHO2, RARS1, UBE2V2, UBE2G1, CDC42, XTBD1, POM121, RFX3, CELSR3, TAOK1, NDE1, VGLL3, HSP90AA1, MYH9, MED13, VAV2, MSL2, H2BC11, STAR, ANKRD39, PSMD7, NDUFV3, S100PBP, PNRC1, CRLF1, ZNF600, CFAP68, DOK3, NUDT19, OCRL, KIF13A, VDAC1, IGF2R, ERLIN1, RPL36A, ACVR1B, LCTL, BCOR, SLFN13, MED24, TFRC, PAF1, KRAS, SF1, VDAC2, IP6K3, ZBTB43, EMC7, NR2F6, HNRNPUL1, NIT1, RAPGEF6, WWTR1, ILF3, POLR3E, COL23A1, CDC27, BCLAF1, PELI1, LIFR, EYA4, SRCAP, SENP3, STRN3, PGM2L1, PGPEP1, ZNF135, SLC2A12, YAE1, STAC2, UNC5A, WNT7B, LAMA5, SLC12A5, KCTD7, HUWE1, NOAZFP, S1PR1, YRDC, TTC31, WDFY2, DDX18, ITPRIPL2, SNRPB, SLC46A3, GPRASP3, DNASE2, FIBP, FANCF, CYB5A, MASTL, PPARGC1B, LMBR1L, MYO1D, AGO1, PRPF38A, EDEM3, NSFL1C, JAK1, TAF15, SP1, CKS1B, HYPK, TOMM70, SRXN1, SOX4, SYF2, MPPE1, TRAM2, DDX3X, GOLGA8B, TASOR2, SPAG7, HSD17B10, H2BC12, DCPH1, HSPB6, SNRPD2, KLF8, GTF2H2C, SRSF7, TMEM120B, PLAG1, UTP4, REXO1, MGAT5, EDNRA, NME6, PLA2G7, HOXD10, PTCHD1, OAZ1, ADGRG6, MYLK3, LGALS3, ZEB2, ABCG8, LYRM7, USP22, ZC3H4, GNE, CLDN12, ADISSP, ATP6V1B2, PRDX6, HHIPL1, NAPG, ARHGAP17, PTPRN2, XPO1, PPIAL4G, FAM180B, MIER3, COMMD4, SMIM7, SFXN1, HDAC9, UBA2, F11R, MAN2A1, IQCB1, SREBF2, MIPOL1, ATAD5, MT-CO1, MTF2, MZT1, TXNDC5, NACC2, NFATC3, FXYD5, TRUB2, GALNT1, GPBP1, PIAS2, USP16, SEPTIN1, MBNL3, FCHO2, KANSL3, TRIB2, ZNF454, NAA30, IER5, SGTB, FLAD1, TRIB1, GNL3L, PDHX, PLPBP, SOX12, DYRK1B, CTPS1, DSTYK, H6PD, SERINC1, PSRC1, SLFN5, TWF1, PLCB1, CCNF, TTC9C, TASL, MOGAT1, TRAF3IP2, TIMM10B, RBM38, EXTL3, TOMM40L, NUGGC, LMX1A, QKI, ARRB2, NPHP1, CDIPT, ORAI2, UQCR10, WDR12, MT-CO3, RUNX2, GNB5, SIKE1, TMEM64, SNRPD1, TNFSF8, ZNF207, AP2M1, ADAP1, ZBTB33, H1-1, FOXRED2, FHL3, IFFO2, EID1, HUNK, PAPOLA, COL4A4, EPG5, PER2, KMT2D, RNF103, AGMAT, PTPN4, KRT74, COL4A1, POLR3D, ZNF117, TTPAL, KCTD20, SERPINC1, MSANTD4, DHX40, OPA1, YAP1, ZNF610, FKBP1A, MAPK1IP1L, TIMM10, HILPDA, MRPL37, PFN1, PFDN6, NRF1, ULK2, FOXJ3, GRM6, PSMC1, FBXO45, CWC25, THAP1, PTEN, HNRNPF, ARL9, SHE, PPP1R14A, ZNF367, TMEM50A, SINHCAF, TMEM174, TRAPPC10, PPM1L, UBN1, GRPEL2, PSMF1, RFTN2, TRERF1, NUDT3, GOLGA3, HAS2, PAK1, PUM1, BANP, ATP9A, EIF2A, NR2F2, JADE2, NFU1, NCAPG2, TAC1, HAUS2, SKI, PPP1R2, ATXN7, ZNF460, NPTN, SEC24A, SLC41A2, IREB2, IGF2BP1, TRPV2, CSRP1, RNF130, KMT2A, NFE2L1, SALL2, ARPP19, TNFSF15, SLC41A1, F2RL1, SMARCAD1, SLC1A5, TRIM14, ZNF639, RPL15, RPS9, ZNF780A, NMNAT1, SRPRA, PBRM1, SLC49A4, RUNDC1, RPS6KA1, DSN1, BMP7, ZNF431, TOM1L2, USP37, PCGF5, OPHN1, KRABD4, IFNE, LAT2, ZNF267, SLC30A9, SIGLEC9, MPI, APTX, MARCHF4, SELPLG, DNAJB5, DNAJA3, PLD6, FNDC3B, HOXB3, NDUFA12, RPL8, RRP1B, GLUD1, CDK2, CSDE1, TNRC6B, DIAPH1, MIXL1, RPAP2, ARHGAP1, PPP1R15B, EIF3F, SLC25A12, SCD, SEMA7A, NUFIP2, SRSF9, MSI1, RNF122, ERC1, SH3PXD2A, AGO2, ESCO1, KMT2C, LSAMP, BYSL, EGR2, ZNF350, TPR, E4F1, PCMTD1, PKM, RPS6, RHOH, DCAF11, PPA1, CA12, PDE6A, DNAAF3, AS3MT, IL21R, TAF4B, B2M, CTNNB1, MEF2D, PXMP4, FBXL13, RB1, RNF19B, RREB1, ALG9, HSPA9, TNFRSF10B, POLR1B, STOML2, APP, FOXM1, GNAL, ISCA2, SF3B3, RNF152, TPD52, VPS33A, OTUD4, UGDH, ZNF710, MSH3, NEK8, LCLAT1, RCC2, EIF2B5, POLD3, DPYSL5, NSUN4, CDK2AP2, H2BC13, SPEM1, GRK6, SYT5, WDR73, RBM3, ZNF844, SLC7A5, VXN, FAM107A, FOXG1, GATD3, GK5, KBTBD6, RGR, WDR77, ZHX3, PRKAR1A, AKIRIN1, DUSP8, PLAGL2, MED16, CAPN15, RAP1B, CSTF2, GNA13, CDC14B, CCS, SPRY3, RAD51C, AZIN2, NBPF14, METTL8, TMEM33, TXK, SIGLEC15, FKBP9, NPHS1, ZC3H12B, MDM4, PUS10, TGFA, ZNF548, CEP104, PLXDC1, ASAH2B, ZFAND5, EP300, PDZD8, H3C15, RMND5A, PGGT1B, RPAP1, PPP3CB, WDR13, GLCE, ID4, TAF8, SNRNP200, PRDM1, RAB10, KLHL15, NEURL1B, ADAP2, SETD3, MTMR3, MYC, MIA3, APOL6, CCR6, CRISPLD2, C8orf76, ATF4, ARSL, PROSER1, SPIC, NCAN, RPS16, FLOT1, LRRC58, ZDHHC22, ATCAY, FAM117B, ARID3A, HADHB, CCND1, FAM185A, STRIP1, SP2, CPEB4, MSANTD3, TRIOBP, MANBAL, GOT2, HOXB8, SREBF1, CNST, SMARCA5, PPM1D, AQP4, NBPF10, KIAA0930, GOLM1, TM4SF5, LPCAT1, ABL1, ABHD16A, KCTD2, PURB, LIN7C, SAMD4B, REV3L, FKTN, SACS, SYNPO2, B4GALT5, RAB15, PLXNA1, CLSTN3, ELOB, CRKL, MAPK1, CHST15, FOSB, SET, PEG10, NIPAL1, CKB, TLR10, IRF2BP2, NPM1, PDE4D, RAB2A, ZNF582, BAHD1, AZIN1, ADCY9, UNC13D, CDK6, HMGB1, YWHAZ, CREBRF, FYCO1, ZBTB7A, EWSR1, CCDC6, CARS2, ANKRA2, UBA52, RPA2, TMEM92, DPP9, MUC4, WWC2, ZNF514, BDP1, FOXP1, REPIN1, ENPP4, TUBG1, NET1, CAVIN1, RNF41, OLAH, PFKM, PNN, MTDH, ESR2, H2BC9, TTC4, MPDU1, MMUT, DOCK11, VIM, C2CD4B, ABCA2, BLTP2, RRP36, LONRF1, MTMR9, CMAS, SPIB, GEMIN4, ATP7A, STEAP4, COA8, MAP2K2, RPL13A, GTF2E2, CORO2A, LEAP2, SLC6A8, GOLGA2, ZFP64, LHFPL4, HNRNPH1, CLUH, RNF216, ANXA11, INTU, BTN3A2, ABCC1, IFTAP, MAPK6, ECPAS, ZNF578, RTN2, SMARCC2, PGBD4, EZH2, SBF1, GAB1, QSOX1, AMD1, YKT6, ORMDL2, RGS4, SGPP2, TRMT61A, ULK1, ACTB, RPL9, RALY, MBD6, MTOR, LTBP2, NOTCH1, ENPEP, ADAM9, TRIM35, EIF3L, GTF3C4, TPMT, WWC1, SPRYD4, FBXO8, AXIN1, TXNIP, TSPAN9, PTTG1, UBXN4, H1-4, ALG1, LGSN, ABHD12, SLC35C1, ARL4D, DROSHA, LONP2, MIF, GJC1, SEC14L5, IGF2, STAT5B, RPS17, MCL1, RUBCNL, ATP2B1, RNF138, GNA11, H3C10, INTS11, GAN, CLIP1, WFDC6, SENP8, CABIN1, CPEB3, RPL24, NCOA6, LDLR, EEF2, SKIDA1, HMBOX1, C21orf91, TEP1, ELK1, ATAD2B, SNRPG, UBE2H, UQCC2, TIPE1, PRKCE, TENT5B, RPS4X, UBB, YME1L1, FOSL2, NGRN, TMTC3, ZNF646, PHLDA1, TRAPPC14, CEP20, BNIP3L, NPM3, CBX5, CEP350, TSPYL1, TENT4B, ACOT9, PPT1, ZNF766, VAPA, TOM1, E2F1, EGR3, CD2AP, EFNA3, SERPINF2, EXT1, LMNB1, RPL27, PCP4L1, CCDC59, SRM, BBS5, PTAR1, KLHL27, JPH1, UBXN7, PRRC2C, FAM3C

Column: 40364_2021_289_MOESM5_ESM.xlsx-GSEA_target_list-predicted_targets_MiRWalk
Caption: gene list to be used for a gene set enrichment analysis (GSEA) (Supplementary Table **5**)  Additional file 5
Genes (1154): KLF15, CERT1, ST3GAL5, LRRC43, FDXACB1, TIPE3, FOXA2, TSHZ3, PREX1, CAV1, ZFP64, RAB3IP, NELL2, CADM1, HIC1, PDE10A, FEZ2, CAP2, ABLIM1, EPC1, FIGN, CUBN, EFEMP1, BCL7C, SHANK2, CAPS, PLSCR4, ABCC9, LRCH4, ZNF518A, DUSP4, RNF216, ADAMTS3, AJAP1, SOBP, ARID4A, DOK6, FXYD1, THBS2, SOCS5, JOSD2, PDGFD, TOMM34, LMF2, GSN, TMEM168, PRAF2, TEDC2, PPP1R16A, MFSD2A, ARHGAP31, MYO3B, PAK4, CST2, PAX8, TPRN, BBOX1, C19orf33, PPP4C, SEPHS1, SEMA4G, DEPDC1B, GSTM2, AIF1L, METTL5, FGF18, MYL6B, STXBP4, MYLK, C12orf75, NKAIN4, ITM2A, IVNS1ABP, PEDS1, SORBS1, COX5A, ZNF695, LMOD1, SOX12, TYW1, SMARCC1, TMEM64, POLDIP3, KLF9, GNG11, DLGAP3, CKS1B, TMEM204, TEF, PLPP1, EFNA4, DIRAS1, FBN3, DUSP9, ECM2, C1QTNF4, EMILIN1, PDZD2, UQCR10, LRRC70, PCDHGA5, AR, PRCD, FKBP4, RAB38, LSM12, CTF1, SLC16A4, CDON, RTKN2, CALD1, APOM, IL3RA, FOXM1, SLC30A6, MAGI1, TOP2A, SLC6A8, ACTA2, DCUN1D4, NRIP2, RNF2, NPAS2, ITIH3, GGT5, CCNF, SAMD11, RASA3, DBNDD1, MTF2, TSPAN4, SDK2, POGK, MRFAP1, GPRASP2, SLC25A19, CLEC14A, CASD1, ANK2, PARS2, ANTXR2, RPN2, PMP22, TNFAIP6, SON, ATP5MC3, KLC4, PRMT6, HNRNPU, MTMR11, GPR3, NEK5, TBC1D7, ST8SIA2, RFTN1, STK38L, CYLD, RAD52, PLEKHG4B, DMKN, PLEKHA3, SIRT3, AKT1S1, BCAM, PACC1, IGBP1, WNK2, ARHGEF15, FAM90A1, TEKT3, SELP, C20orf203, PRMT2, MGAT4A, MAGEE1, GNG2, EYA4, HDGF, DACT2, MPHOSPH10, USP40, ADRA2A, BEND3, CFAP90, MDH1B, RNF144A, TTC3, DNAJB11, WTIP, RRAGB, TMEFF1, DPYD, RGL3, TP53RK, BICC1, SESN3, EPN2, ZNF69, F10, SIRPA, COL12A1, JAM3, FAM107B, RAB11FIP4, FOLR1, FBXO2, LRIG3, BMP6, TRPA1, LMF1, PRSS22, TRIM6, IGSF10, SHKBP1, VAX2, RHOU, CDC6, LAMA2, LRRC61, COL14A1, SURF4, DNAAF9, ATP11C, LAMA4, SSX2IP, DRC11, NR2F6, MMACHC, GPR35, SLC1A7, CASC3, APH1A, UGGT1, PRRX1, ZNF26, FXYD7, AURKA, PRX, C6orf141, ZNF875, COL11A1, ZNF239, AFAP1L2, POFUT3, RPRD2, APBA2, PIP4P2, RGS7BP, JMJD1C, RPL18A, SOX6, ACBD6, LTAP1, SCG2, FOXP2, SELENOT, SCGB3A1, TRUB1, LGR5, ACOX2, SORD, PCSK1N, ZNF594, FAM174B, EPHB4, ADAMTS4, PPP1CA, S100B, SP4, NPAS3, NID2, DZIP3, CCDC146, ASPN, CDS1, EPCIP, SLC26A11, ATP6V1G2, TNS1, MDFIC, RIMKLB, ESPL1, PRELP, SLC16A7, PRPF40B, KHDRBS3, TARBP2, ARMC6, KDM1B, TGFB1I1, RASA4, INMT, MARVELD2, TAFA5, GNAS, C1R, ZNF285, MTX2, ARMC3, AP2S1, GPR88, PARD3B, MEST, PDLIM3, MSLN, TBC1D24, ALDH3A1, ZMYND10, DPT, KIAA1328, PTPN21, FGF11, PTPRD, PCP4, PROM1, VPS25, NR1D1, FGFRL1, HTRA3, COL5A1, ATP1B2, GALNT17, FAM114A2, PIGM, THBS1, KIDINS220, TMPRSS4, GLIPR1, CXCL14, PROS1, LIX1L, FBXL7, FZD4, ESRRA, EPM2A, GRID1, PNPLA7, FANCF, ISG20L2, KCMF1, RCOR2, SLC2A9, HAS1, MEX3A, CIP2A, LTBP2, BUB1, RAD54L2, TXNDC9, TFEB, TMEM200B, ZNF883, RGS12, DIPK1B, SPARCL1, FAM180A, COX6A2, SPEF1, CDNF, DTX1, RBM5, MARS2, YWHAQ, PCDHGB7, DDHD2, RGS19, TG, IGSF3, TCEAL3, KLHDC9, ATP5F1E, REPIN1, NETO2, ZBTB22, MEIS3, EMX2, ZDHHC20, DSCAML1, THBS3, RECK, STAU1, PLCXD3, ENOX1, LARGE2, ZMYM2, CHCHD10, TPM3, ATN1, SERBP1, TPBG, VANGL2, GPRC5C, FBXW9, SLC31A1, KIF26B, PBXIP1, CCDC51, METTL26, SPG7, PRELID3B, COBLL1, TK2, NRTN, CLEC3B, GSK3B, RBM43, ZC3H6, SNX18, ING3, MED27, KPNA5, RADX, MRPL24, ATP8A1, CBX8, ZNF615, C4orf46, RASL11B, TTYH3, DARS1, DNLZ, SAMD13, TXNL4A, PLXDC1, ODAD3, WNT5A, DACT1, MMRN2, ELN, ABI3BP, RBMS1, CBLN4, MAP7D3, SMARCA2, IFT57, PPP1R12B, ARHGEF6, FAS, TMEM109, CSNK2A2, ZC3H11A, KCNMB1, MMP23B, DAP3, MDK, MRGPRF, ZNF827, PODN, ZNF141, GPR17, GPAA1, TMEM209, PAPPA, IGSF9, ANTXR1, TRPM3, SACK1H, MOXD1, RPS24, SERPINE1, UGGT2, SERPINF1, EMP3, PCDH18, OMD, RGS2, NDUFB10, NEXN, GSK3A, ZEB1, TXN, UQCRH, ZNF385A, EXOSC5, LRFN1, SEMA6D, PSME3, CAMLG, TRAPPC5, CACYBP, ABI2, PLA2G5, ZNF680, CCL14, POLR2K, ZNF44, ASPRV1, CASP3, HSPB7, GOLT1B, GSTM4, PRR7, OLFML2A, EDNRA, HSPB2, SPART, CSNK2B, CXXC5, PDGFRA, SKIL, SFRP2, SLAIN1, PCDHGC3, FTO, FILIP1L, TICAM2, MAPRE1, ZNF775, DENR, PCDHGA11, DNMBP, BTRC, NOP53, CYSLTR2, KCP, TIMP2, NINL, PPIL4, POMP, COL9A2, SAV1, CCND1, DNAI1, TNFSF12, ZDHHC17, HEBP2, MRPL30, DGCR6, MORN2, CHD7, PCOLCE, PANK1, RAP1GAP2, NTF3, TEKT2, ZCCHC24, CHD9, FLT3LG, MAP4K1, PLEKHG6, MRFAP1L1, AQP1, SBK1, PLCL1, SUN1, FAM124A, PLBD1, CCDC138, ORAI2, ZNF578, IGFL2, ATP5F1D, FBRSL1, TRUB2, TRIL, ZNF320, CHML, DSEL, NALF2, MAPK8IP1, ASTN1, LIMK2, CCDC80, PON3, ENTPD7, CFAP20DC, B4GALNT3, NDST1, HNRNPH1, POLR1B, SCG5, DDAH1, PRDM8, OLA1, HSPG2, NTRK2, FABP5, C2orf15, FIGNL2, CDK5, UPF3A, HSPA12A, CLASP1, PITPNC1, HASPIN, SIKE1, MTR, TSC22D1, ALDOA, STMN3, PRKRIP1, PLEKHH1, ADAMTSL1, PTGFR, BHMT2, L2HGDH, KLHL28, DPM1, DLG2, ADRA2C, APLP1, SOCS2, CSTPP1, ETV1, TXNDC15, CFAP263, DOK7, ATP6V0B, CRIPT, KCNMB2, AOC3, NRP2, XPO5, C1orf53, VSIR, PELI1, FDPS, HMGA2, RTL10, PRR19, TAGLN, DCN, SEC62, KDM3A, FAM81B, LRRC37B, NBPF1, PLEKHG3, UBXN10, RSPH1, TUBB3, TFG, SOSTDC1, ZNF135, ADH1B, NHSL1, MECOM, CA4, BBX, ADAMTS2, TOGARAM2, ACBD7, FOXP4, NOTCH3, EHD2, SH2B2, MAPK11, UNG, FSTL4, WDFY2, ZFP30, MYL9, CAB39L, FAM13C, SULT1C2, SDC1, FBN1, TTC21A, THRA, TAL1, GET1, CFAP276, NCOR1, MECP2, FUS, SLC4A3, CD248, TMEM92, MAML3, OSBPL9, RMND5A, ZNF571, PALMD, CIMIP1, F2R, G6PC3, ZSCAN23, HAGHL, LRRIQ1, CNN1, CAPSL, PHF21A, SFRP4, ETV5, PLEKHA1, C1S, AGPAT2, CTSK, PAFAH1B3, LRRN4CL, SRGAP3, MMP2, TP73, LDB1, LRRC59, CDH13, GNG7, GLI2, ODC1, GABPA, TSPO, IFFO1, AGBL5, CYP39A1, TMEM132A, ENKUR, ZNF441, PPP1R2, FAM110B, DMGDH, CLEC2B, TMTC4, FZD2, OLFML1, HES1, CFD, ETV4, FBLN2, ETS1, AGRN, PPP1R14B, TMC4, EMCN, CRISPLD2, HES6, RIN1, DOK5, WSB2, IGF2BP2, GAL, BCL7A, ULBP3, EMILIN3, TSTD1, SINHCAF, MGST1, SEMA4C, SLCO1A2, GTF2IRD2B, TBC1D20, AEBP1, YLPM1, TRAF1, SLC16A1, MAF, COL16A1, LIAT1, B3GNT8, VAMP5, KAZALD1, SLC6A11, GAS1, CXCL12, PCDHA3, TUBA1B, LHFPL6, ANKRD13B, ID3, AFAP1L1, NCAM1, LDB2, COL5A2, ZBBX, SLC27A6, PDGFRB, CCT3, KCNG1, WRN, FAM171A2, PLCB1, CSNK2A1, SH3BP2, PNMA3, IRS2, BIN1, INA, ZFHX4, SNAI2, PPM1F, TNNI1, KLHL20, TM6SF2, ZNF793, GHR, KCNS1, CYC1, KDM4B, ANKRD11, ANGPTL2, DAAM1, FAM241A, RGS17, VEPH1, EIF2AK1, ZNF664, LPAR2, RSPO3, SLC2A6, FRG1, PNMA1, CKAP2, ADRA1A, CA11, PPM1G, PRSS33, DACH1, OBSCN, PRKD1, ZNF589, KLHL7, RAP1GAP, FOXJ1, RAB11FIP2, SPAG5, TPM1, CWC27, PIKFYVE, ZNF628, VCAM1, DBN1, EFNA3, WDR12, TULP3, NTRK3, ARHGEF9, ZBTB1, RNFT2, SRP9, PRNP, PMF1, EPHA7, SPRY4, SYNGAP1, PSD, DNAI4, CFAP144, DLL4, APBB1, CYB5D1, ABT1, SLC33A2, RPS27L, TMEM38A, MYCT1, GDI1, MST1, C1orf74, HIGD1B, CTHRC1, AHCYL2, HSPA2, ABTB3, ELAPOR1, ZP3, VGLL3, SIDT2, ANKRD45, CRABP2, PRKN, KCTD15, MFAP2, CMTM7, COL18A1, PODXL2, JAM2, TMEM270, YPEL4, UST, PCDHB14, AKT3, PRKCA, PSMC4, FANK1, ADAMTS10, MSRB3, ZCCHC14, IRAG1, CEP164, PODXL, EFNB1, TFDP2, LRRN3, ZNF677, RGS3, MMP16, CDH11, ITPRIP, INO80D, PNCK, FABP4, MAL2, LYPD6, LRRC17, WDR62, SEMA5B, ZEB2, SCARF1, UQCR11, TIMELESS, GADD45B, ANXA3, IGFN1, ADRM1, PYCR3, CCDC14, IDS, ZNF880, ISLR, AGR3, VASH1, ASPNAT, TBX1, ACER3, MGP, STRN3, KCNH3, CFH, PCDHGA12, TIAL1, CDH5, KANK2, FRZB, ZNF302, KIF11, ZBTB9, MYEF2, LY96, VOPP1, TDRD6, SYCP2L, PLN, S1PR1, ESPN, ZNF507, SOX17, SCARF2, ECSCR, AHNAK, KDM6B, SLC45A3, SYNE1, FLNA, ZBTB40, DIPK2B, SELENOO, NRXN3, NKX6-1, NIF3L1, ATXN2, KIAA1549, IL16, STK24, DPYSL3, C6orf118, SH3BGRL2, NAA16, CBX2, SEMA6A, THYN1, HAND2, UBE2E3, PLEKHA8, SYT13, HOXB9, MMD, PLEKHB1, IRF1, GNG10, SERPINB5, FAM171A1, MYOCD, BCL9, PPL, COMMD5, NDUFA1, IGDCC4, C1orf122, PGAP6, CHRNA1, MCRIP2, RFTN2, CNRIP1, RTN3, BMP7, ALPP, TMOD2, CENPA, CTSO, ZNF92, USP5, MCM8, NDUFB9, CASP9, DPF1, ID4, KCNJ11, TPX2, MSI1, IPO9, CD300LG, TMEM119, MRPS34, ZNF333, PRKAR1B, KCNE4, ENTREP3, LZTFL1, TPPP3, NCAPD2, VPS37D, UBE2N, ING1, GOLPH3L, EPHA6, CORO2B, CD34, NKD2, H4C11, TUBB, GABRG1, EDA2R, EPYC, GINS1, FAM47E, AGTR1, PRUNE1, ROBO4, NCAPH, LGI4, YRDC, COPZ2, MEOX2, CPXM1, DSTYK, SAFB2, PUS7, ADD2, EXTL1, CIMIP2C, ZMYND8, ATG9B, MYBL2, NEK6, BBLN, TWIST1, NECAB1, PRH1, LAYN, WDR77, PPP2CB, DNAAF4, EPCAM, LUM, ANKMY2, PRDM2, STARD8, AOX1, ACTG2, SPDYE3, PUF60, ZNF175, BNC2, TPM2, DPM3, KLF2, YWHAB, TRPC1, ROPN1L, FRMD6, TM9SF2, FIBIN, NBL1, MRC2, SGCA, COX7A1, PCDHB4, CNTROB, SPRING1, VAC14, ITSN1, SETBP1, MPDZ, GDF11, SLC39A5, STON2, ARID4B, IQCN, MCHR1, IGSF11, RERG, DACT3, SPRY1, ZNF548, DGKD, JCAD, AMMECR1L, TM9SF4, BANF1, FADS2, PLA2G7, SPTBN1, NAXD, GYPC, STK11IP, SPATA17, SIX2, PHRF1, NGF, LXN, SYNGR2, ANGPT1, RNF128, WDR33, ST8SIA1, KCNH2, VWA2, ZMAT5, ROM1, ILF3, SVEP1, OAZ3, ZRANB1, GLB1L, ESAM, TMEM182, B3GALT2, CLDN15, ERG, HTRA1, SSTR3, CRB2, ZNF281, DUSP14, NEDD4, SCEL, BBS9, MAGEH1, FGF7, SH2D3A, EP400, NHLRC4, GTSE1, CENPF, SKP2, SSC5D, NISCH, RUSC2, CCDC33, TMEM68, CCL21, UBE2G1, SFMBT2, FGFR3, RBBP9
